Paper: PMC10267676
Gene lists read by software from the paper's tables and supplementary files (Rummagene). Names were converted to human gene symbols, whatever the organism studied; row order is not kept.

Column: can-21-3629_supplementary_table_1_suppst1.pdf-0-genes
Caption: Supplementary Table 1  Click here for additional data file
Genes (26): ASPM, ATAD2, BRCA1, CDC20, CDCA8, H1-2, H1-3, H1-4, H1-5, H2AC11, H2AC12, H2AC20, H3C2, H3C8, H4C3, HELLS, LGALS1, PMP2, PRC1, PTTG1, PTX3, S100B, TUBB, UBE2C, UHRF1, USP1

Column: can-21-3629_supplementary_table_2_suppst2.pdf-0-genes
Caption: Supplementary Table 2  Click here for additional data file
Genes (8): ASPM, CDC20, CDCA8, HELLS, LGALS1, PTTG1, PTX3, S100B
